Paper: PMC11217726
Source: Rummagene, which extracts columns of genes from supplementary tables. Genes are given as human symbols even where the study used another organism, and not in the table's order.

Column: mcr-23-1069_supplementary_table_s6_suppst6.xlsx-Sheet1-Table_S6
Genes (14): ASPN, CD248, ACTA2, PDGFRB, CDH5, VWF, SMAD7, MCAM, ID1, SMAD6, ENG, DES, FLT1, GPM6A
